Paper: PMC12048552
Gene lists read by software from the paper's tables and supplementary files (Rummagene). Names were converted to human gene symbols, whatever the organism studied; row order is not kept.

Column: 41598_2025_Article_99264.nxml-Table_1-Gene
Genes (6): CEBPB, HSPA1A, HSPA1B, IRF1, SERPINE1, TNFAIP3
